Paper: PMC7059141
Source: Rummagene, which extracts columns of genes from supplementary tables. Genes are given as human symbols even where the study used another organism, and not in the table's order.

Column: ACEL-19-e13097-s006.xlsx-peaks_TRF2__TRF2-_ITS-Genes_-100kb_peaks_subtelo_in_yellow
Caption: list of 53 genes associated with TRF2 and with at least one ITS (Table **S1**)  Click here for additional data file
Genes (18): ALK, ANTXRL, CARTPT, CLIC2, CSMD3, FMR1NB, GPER1, GPR158, HIVEP3, MIER2, OR11H1, OR9Q1, PDCL, PGBD2, PRKG1, SNAP25, SYCE1, TMEM132B
